Paper: PMC8502534
Gene lists read by software from the paper's tables and supplementary files (Rummagene). Names were converted to human gene symbols, whatever the organism studied; row order is not kept.

Column: JIR2021-5372090.nxml--Factor
Caption: than in AqH [15]. Additionally, the fluid is rich in immunomodulatory molecules and cytokines (**Table 1**)  Soluble and cell surface factors providing immune privilege of the eyeSoluble:TGF-βα-MSHIL-10PEDFSOMCGRPCD46, CD55, CD59MIFNPYVIPMembrane-bound:HLA-GFasLPD-L1GITRLICOSLGal-9B7-H3CTLA-2α
Genes (11): CD274, CD276, GRHL3, HLA-G, ICOSLG, IL10, MIF, NPY, SERPINF1, TNFSF18, VIP
